Paper: PMC12646666 (part 1 of 2)
Source: Rummagene, which extracts columns of genes from supplementary tables. Genes are given as human symbols even where the study used another organism, and not in the table's order.

Column: jci-135-176403-s289.pdf-2-CD301b
Genes (19): CCR2, CD14, CD163, CD36, CD4, CD5, CLEC12A, KIT, NCR1, NRP1, NT5E, P2RY12, SDC1, THY1, TIGIT, TNFRSF25, TNFRSF9, VSIG4, XCR1

Column: jci-135-176403-s289.pdf-2-Ly49D
Genes (22): CD226, CD48, CD63, CD68, CD83, CD86, CX3CR1, ENTPD1, ESAM, FCGR1A, GABRB3, HAVCR2, ITGA1, ITGA6, PTPRC, SELL, SELP, SIGLEC1, SLC12A5, TFRC, TNFRSF18, VCAM1

Column: jci-135-176403-s289.pdf-2-CD150
Genes (25): CCR3, CCR5, CCR6, CCR7, CD2, CD274, CD28, CD34, CD55, CD80, CLEC9A, CTLA4, CXCR4, CXCR5, FLT3, ICAM1, ICAM2, IL4R, IRF4, ITGB1, LAG3, MERTK, PECAM1, SPN, TNFRSF4

Column: jci-135-176403-s289.pdf-2-CD93
Genes (19): CD200, CD22, CD300LG, CD69, CD9, CXCR3, DPP4, FAS, IL2RB, IL7R, JAML, KDR, KLRK1, LAMP1, MCAM, MSR1, PDCD1, TLR4, TNFRSF14

Column: jci-135-176403-s292.pdf-0-CD160
Genes (31): AUTS2, BIVM, C8orf76, CCL4L2, CCL5, CEP78, EOMES, F2R, FCRL6, FLT3, GAN, GNG2, GZMA, GZMK, KIF21A, KLRD1, KLRG1, LYAR, MCOLN2, PDGFD, PPP2R2B, PPP2R5C, PTGDR, RYR1, S1PR5, SAMD3, SLAMF6, SYNM, TIGIT, TOX, XCL2

Column: jci-135-176403-s292.pdf-1-MAF
Genes (22): ARL6IP1, CHORDC1, CPT1A, ENDOD1, GDPGP1, HECA, IPO8, MFSD6, MIER3, NAA30, NMRAL1, NSUN4, RBBP8, RNF115, RSBN1L, RTCA, SCP2, SLC31A2, STARD4, UGCG, ZNF319, ZPR1

Column: jci-135-176403-s293.pdf-0-gene
Genes (46): AQP3, CCR7, CD3D, CD3E, CD3G, CD40LG, EEF1B2, EEIG1, ETS1, GIMAP5, GIMAP7, IL7R, LBH, LDHB, LDLRAP1, LEF1, LRRN3, MAL, NCOR2, NPM1, PIK3IP1, RCAN3, RGCC, RPL10A, RPL13, RPL22, RPL3, RPL32, RPL36, RPL4, RPL5, RPLP2, RPS12, RPS18, RPS20, RPS27, RPS29, RPS4X, RPS5, RPS6, RPS8, RPSA, SPOCK2, TBC1D4, TCF7, TRABD2A

Column: jci-135-176403-s293.pdf-1-RPL9
Genes (44): ABLIM1, C12orf57, CD2, CD5, EEF1A1, EEF1G, GPR183, IL32, ITM2A, MYC, NOP53, OXNAD1, RPL10, RPL11, RPL12, RPL13A, RPL14, RPL18A, RPL19, RPL21, RPL23A, RPL31, RPL34, RPL35, RPL35A, RPL36A, RPL7, RPLP0, RPS13, RPS14, RPS15A, RPS16, RPS17, RPS21, RPS23, RPS25, RPS27A, RPS28, RPS3, RPS3A, SIRPG, SLFN5, TESPA1, TRIB2

Column: jci-135-176403-s293.pdf-2-RPS2
Genes (42): BCL11B, BCL9L, CD27, CD28, DYRK2, EIF3E, FCMR, GIMAP1, HINT1, HNRNPA1, HSP90AB1, HSPB1, IL6ST, ITGA6, LAT, LIME1, PEBP1, RACK1, RASGRP1, RPL17, RPL18, RPL23, RPL24, RPL26, RPL27, RPL27A, RPL29, RPL30, RPL37, RPL37A, RPL38, RPL39, RPL6, RPL7A, RPLP1, RPS15, RPS19, RPS7, THEM4, TLE5, TOMM7, TRAT1

Column: jci-135-176403-s293.pdf-3-FLT3LG
Genes (46): ATP8B2, BIRC3, CAMK4, CBX5, CD52, CD7, CD96, CDC25B, CFAP97, COX6C, COX7C, DGKA, EEF2, EIF4B, FBL, GATA3, HSPA8, ITK, LCK, LY9, NAP1L1, NELL2, NSA2, PABPC4, PLSCR3, PPA1, PRKACB, RPL15, RPL28, RPL41, RPL8, RPS10, RPS24, RPS26, RPS4Y1, RSL1D1, S1PR1, SATB1, SLC38A1, SNRPD2, SOD1, SRSF8, ST13, TPT1, ZNF101, ZNF91

Column: jci-135-176403-s293.pdf-4-INPP4B
Genes (49): ABCE1, ANP32B, APEX1, ARHGAP5, ATP1A1, BCL2, BTF3, CCND2, CD6, CHMP7, CMPK1, COMMD6, DDX24, DENND2D, EIF3F, ELK4, EPRS1, GIMAP6, GNL3, HSPE1, HSPH1, KMT2A, LPAR6, LRRC8C, MDFIC, MT-ATP8, NACA, NOLC1, NOP58, NUCKS1, NUCLEOLIN, OOEP, OPTN, PA2G4, PCED1B, PHF10, PPDPF, PPIA, PTMA, RAN, RGS10, RPS11, SEPTIN1, SMDT1, SNRPN, SSB, SVIP, TTC3, URI1

Column: jci-135-176403-s293.pdf-5-NOL11
Genes (47): ANKH, ARL4C, ATXN7L3B, CCT2, CCT4, CD4, CD48, CLEC2D, CUTA, DDX18, EIF3H, EIF5B, ERAP2, EVL, GPRIN3, GTF3A, HMGA1, HNRNPDL, LARS1, LMAN1, MCUB, MDN1, MLLT3, MPHOSPH10, MT-ATP6, MT-ND3, MT-ND4L, MT-ND5, NDUFS5, NME2, NOP56, NPAT, NUCB2, ORMDL3, PPM1K, PURA, SDAD1, SLC25A6, SPTAN1, SPTBN1, SSRP1, THEMIS, TMEM106B, TMEM245, TMSB10, UQCRB, WDR43

Column: jci-135-176403-s293.pdf-6-CCNG1
Genes (47): ADH5, AIMP1, BUB3, DNMT1, EIF1AX, EIF2A, EIF4A2, ESYT1, FXYD5, G3BP1, GIMAP2, GOLGA8B, GSPT1, HMGN1, HSPD1, HTATSF1, ICE2, IL27RA, ILF3, IMP3, IPO7, ITGB1, ITGB7, KPNA5, LRPPRC, METAP2, MT-CO1, MT-CYB, MT-ND2, NBEAL1, PABPC1, PARP1, PLAAT4, PLEKHA1, RBMX, RHOH, SBDS, SFXN1, SLC7A6, SLFN12L, STING1, SYNCRIP, TOMM20, TRAF3IP3, USP14, WWP1, ZBTB4

Column: jci-135-176403-s293.pdf-7-KIF2A
Genes (48): ABRACL, ACP1, AKAP11, ANXA6, APOL3, ATP5MC2, BANF1, CAND1, CEBPZ, COXFA4, DUT, EEF1D, EIF3G, EIF3I, EIF3M, HNRNPH1, IKZF3, MDH1, MLLT6, MT-CO3, MT-ND4, MT-ND6, NDFIP1, NDUFA12, NLRC3, PIK3R1, PRKCQ, PTCD3, PYURF, RAD23A, RAD50, RFC1, RPL7L1, RWDD1, SEPTIN6, SKIC3, SLC16A7, SPN, SRSF7, SSBP1, TC2N, TMC6, TMEM123, TMPO, TRIM14, UBE2G2, UCP2, ZNF146

Column: jci-135-176403-s293.pdf-8-RASA3
Genes (49): ARL2BP, ATM, ATP5F1A, ATP5PO, BLOC1S4, CCDC66, CDR2, CHD3, CLNS1A, CYP20A1, EID1, ELK3, ERP29, ESYT2, FUBP1, HSPA9, KLF12, KTN1, LARP1, LEPROTL1, LRRC58, MALT1, MATR3, MRPL34, MT-CO2, NAA16, NAP1L4, NDUFB2, POLE3, PSIP1, RORA, RSL24D1, SEPTIN9, SERBP1, SESN3, SSR4, STYX, TCERG1, TECR, THUMPD1, TMC8, TOMM6, TPP2, TTC39C, UBA52, UXS1, UXT, YBX1, ZMYND11

Column: jci-135-176403-s293.pdf-9-MESD
Genes (48): AIDA, C19orf53, C9orf78, CASP8AP2, CCT6A, CCT8, CHORDC1, COX4I1, CRTC3, DARS1, DKC1, DNAJC21, FAU, FYN, GLS, GRSF1, GSTK1, HNRNPA3, HNRNPR, HSP90B1, ICE1, MGAT4A, NDUFB11, NDUFB8, NDUFB9, NOL7, NOL8, PHB2, PSMC5, RBBP7, RDH11, SCML4, SEM1, SF3B3, SNRPE, SRP72, SRSF5, SRSF6, SUCLG2, TCEA1, TRAM1, TRIM44, UBA2, UFM1, UHMK1, UQCRH, USP9Y, ZRANB2

Column: jci-135-176403-s293.pdf-10-PTDSS1
Genes (49): AAK1, ABCF1, ANAPC16, API5, ATP5MC3, BAZ1B, BDP1, CCDC7, CCDC88C, CD226, CD2AP, COX20, CRBN, DOCK10, EIF3D, EIF3K, ERAP1, FAM78A, FHIT, FNBP4, HELB, HIGD2A, IRF2BP2, KARS1, KRTCAP2, LPXN, MPRIP, MT-ND1, MTA2, NDUFA5, NONO, ODF2L, OFD1, PFDN5, PHF14, RPS9, SLAMF6, SRSF3, TNFSF8, TNRC6C, TOP2B, TUBB, TXK, UBE3A, UBP1, UPF3A, WDR6, ZBTB38, ZNF706

Column: jci-135-176403-s293.pdf-11-SMARCE1
Genes (48): AMBRA1, ANP32E, C11orf58, CACYBP, CALM1, CD84, CD99, CENPC, CEP57, CHD6, COX7A2L, DDB1, ERCC5, FYTTD1, GRAP2, H4C3, HSP90AA1, KLRK1, LIX1L, LSM8, LTB, M6PR, MTDH, NASP, NUDT21, NXPE3, OST4, POLR1D, RBL2, RBM17, RNF125, SNRPB2, SNU13, SRSF2, SSBP3, SUMO3, SUN2, TASOR, TMEM50B, TRA2B, TRIM28, TRIM52, U2SURP, UBE2N, VAMP8, WBP11, ZNF770, ZNF800

Column: jci-135-176403-s293.pdf-12-NECAP2
Genes (49): ARHGEF3, ATP5MG, ATP5PD, CALR, CAPN2, CYLD, DDX50, DHX36, DYNC1I2, EIF5A, EZR, GCC2, GIMAP8, IL10RA, LNPEP, MEAF6, MGA, MRFAP1L1, NDUFB4, NDUFC1, NUTF2, PPWD1, PRKCA, PRKCH, PRMT2, PRRC2B, RBBP4, RBM3, RNF187, RPL36AL, RPN2, SEC31A, SEC61G, SET, SFPQ, SNRPG, SRP9, SRSF10, SRSF11, SUPT16H, TARDBP, TES, THAP12, THOC2, TIA1, TRIM4, UBTF, ZBED5, ZBTB1

Column: jci-135-176403-s293.pdf-13-ST6GAL1
Genes (48): ADD3, AHNAK, APPL1, ATXN2L, BACH2, CCSER2, CD247, CNOT7, CNST, DAPK1, DDX21, DDX27, DHX9, DNTTIP2, EIF3A, FAM107B, GBP4, HCST, HNRNPA0, HNRNPA2B1, HUWE1, NDUFC2, NFATC2, NFATC2IP, ORMDL1, OXA1L, PCM1, PCNP, PLAC8, PTGES3, PTPN4, RALA, RANBP2, S100A10, SARAF, SKAP1, SMC3, SMC5, SP140L, STT3B, TNRC6A, TTC14, TUT4, UBE2V1, WHAMM, XRCC6, YWHAQ, ZNF451

Column: jci-135-176403-s293.pdf-14-DYNLL2
Genes (47): AKT3, CAMK2D, CCAR1, CPSF6, CYFIP2, DAP3, EDEM1, EFCAB14, EIF2S3, ERH, FBXO7, HNRNPM, ITGA4, KAT6B, KIAA1143, LDHA, LUC7L3, MED1, MRPL20, OCIAD1, PCMTD2, PCSK7, PDE7A, PDS5A, PNRC2, PPP3CC, PRKX, PRP4K, PRPF38A, RNPS1, RSBN1, SAMHD1, SLC25A5, SPCS1, SRRM1, TAF3, TFAM, TMED10, TRIP11, TUFM, USP16, USP47, VPS13C, XPO1, ZBTB35, ZC3H15, ZNF644

Column: jci-135-176403-s293.pdf-15-PTBP1
Genes (47): AP1G2, BRD7, CCDC91, CDC14A, CLDND1, CNOT6L, CNTRL, DHX15, DNAJB1, DYNC1H1, EIF2S2, EIF3J, EIF4G1, FXR1, GIMAP4, GLUD1, HP1BP3, KHSRP, LUC7L2, MYCBP2, PAG1, PNN, PPHLN1, RAB29, RAPGEF6, RBM26, REST, RIF1, RPA2, RUNX3, SCP2, SERINC5, SF3A3, SMARCA5, SSR3, SYNRG, TCP1, TIAL1, TMEM14B, TMEM258, TNFAIP8, TNIK, TRMT112, TRPM7, VPS36, ZKSCAN1, ZNF506

Column: jci-135-176403-s293.pdf-16-BTN3A2
Genes (48): AGGF1, ANAPC5, ASXL1, ATP5PB, CBLL1, CBX3, CD44, CD47, CGGBP1, COPZ1, DDX5, DIDO1, EIF2AK1, ENO1, ETNK1, FAM117A, FAM133B, FNTA, G3BP2, GANAB, HIVEP2, HMGN4, HNRNPD, HNRNPF, IRF3, LONP2, MACF1, MAN1A2, MAN2A1, MAZ, MSI2, PDIA3, PHC3, PHF1, PPM1G, PRPF8, SKP1, SLC25A3, SNRNP200, SPATA13, SSR2, TAF1D, TBCA, TMED4, UBB, USP1, ZC3HAV1, ZNF721

Column: jci-135-176403-s293.pdf-17-ATP5F1C
Genes (48): ARGLU1, ARL6IP5, ATP5IF1, ATP5ME, ATP5MK, C21orf91, CCDC59, CCNL2, CEP85L, CS, CSDE1, CTR9, DDX3Y, DDX42, DENR, DNAJC8, FOXO1, GLG1, HADHA, HDAC1, KHDRBS1, KPNA3, LGALS8, MFNG, NARS1, NKTR, OGT, PARK7, PDIA6, PIM2, PPP1R2, PRDX6, PTPN11, RBBP6, RBX1, SERPINB9, SREK1, SRSF1, ST3GAL1, TECPR1, TMEM248, TOB1, TRRAP, UBQLN2, WDR82, YLPM1, ZNF276, ZNF430

Column: jci-135-176403-s293.pdf-18-UQCRQ
Genes (49): ACAP1, ANKIB1, APOL6, ARL6IP1, ATP5F1B, ATP5PF, BBX, BLOC1S6, BTG1, CAMLG, CANX, CERK, CHMP4A, CNOT2, CSNK2A1, CWC15, DAXX, DDX39B, DENND1C, EIF4A1, EMB, FOXP1, HNRNPL, IKZF1, ITPKB, LRBA, MAPRE2, MLXIP, PKM, POLR2B, PPP1CC, PUM1, QRICH1, RAB3GAP1, RAP2B, RBM27, RBM8A, SHFL, SMARCC2, SMC1A, SUMO2, SYPL1, TLK1, TMCO1, UQCR10, USP7, VOPP1, ZBTB44, ZC3H6

Column: jci-135-176403-s293.pdf-19-DDX46
Genes (49): AKAP9, ALKBH5, ARF6, ARHGEF1, BCLAF1, BRWD1, CAPRIN1, CIAO1, CIRBP, CLK1, DAD1, DCAF5, DNAJA2, DNMT3A, FGFR1OP2, FUS, FYRD1, GPI, H2AZ2, HECTD1, HNRNPU, HSPA4, LEMD3, MPHOSPH8, P2RY8, PABPN1, PCGF5, PDCD4, PHACTR2, PPP2R5E, PPP4R3B, RASGRP2, RNF138, RPRD2, SEC63, SF1, SIN3A, SMARCA2, SON, SRI, STIM2, SUPT5H, TCF12, TMEM87A, TSPAN14, UBE2Z, UBQLN1, USP24, ZC3H7A

Column: jci-135-176403-s293.pdf-20-ZFR
Genes (49): ACTG1, ARHGDIA, ARIH2, ATP5MF, CDV3, CHCHD2, CHTOP, FAM168B, FAM204A, FBXO9, FKBP5, GGNBP2, GOLGA4, HNRNPUL2, IGBP1, LIMS1, MAPK1IP1L, MAPKAP1, NCK2, NLRC5, P2RY10, PBRM1, PIM1, PNISR, PPIG, PRRC2C, PSMD7, PTPN1, PTPRA, RASA2, RSU1, SBNO1, SECISBP2L, SMG1, SNRNP70, SPCS2, SRP14, SUB1, TAF15, TBC1D10C, TM9SF3, UBAP2L, UBE2D2, UBE2I, WDR33, YME1L1, ZC3H13, ZNF609, ZNF655

Column: jci-135-176403-s293.pdf-21-MTIF3
Genes (49): AP2B1, ARHGEF6, ATF4, ATP6V1G1, BPTF, CLINT1, CNOT1, CPSF2, CRYBG1, CWC22, DCAF7, DDX6, EFR3A, EIF4H, EIF5, EML4, EMP3, ENTPD4, ESCO1, HMGB1, HNRNPUL1, IL2RG, ISCU, KLF13, KPNA6, MAT2B, MIA3, MYL12A, PHF11, PRPF38B, PSMB2, PTAR1, PTPN2, RBM25, RBM4, RO60, SAP18, SEC62, SEPTIN2, SRP19, SSR1, STK26, STX16, SUZ12, U2AF2, USP22, VAMP2, VHL, ZBTB7A

Column: jci-135-176403-s293.pdf-22-MTRNR2L12
Genes (46): ADGRG1, ARL4C, C1orf21, CCL5, CD160, CD8A, CEP78, CTSW, CX3CR1, DUSP2, EOMES, F2R, FCRL6, FGFBP2, GNLY, GZMA, GZMB, GZMH, GZMK, HOPX, IL2RB, KLRB1, KLRD1, KLRF1, KLRG1, KLRK1, MYBL1, NCR1, NKG7, PRF1, PRSS23, PTGDR, PYHIN1, RUNX3, S1PR5, SAMD3, SH2D1A, SH2D1B, SH2D2A, SLAMF7, SPN, SPON2, SYTL2, TBX21, TGFBR3, TIGIT

Column: jci-135-176403-s293.pdf-23-TRG-AS1
Genes (48): ADRB2, APOBEC3C, APOBEC3G, C12orf75, CCL4, CD2, CD69, CD7, CD81, CD99, CHST12, CHST2, CMC1, CST7, CXXC5, DENND2D, ENPP4, FCRL3, GK5, GNPTAB, GPR171, GPRIN3, GZMM, HCST, ID2, IKZF3, IL32, LYAR, NFATC2, OPTN, PLAAT4, PLAC8, POFUT4, PRR5L, PTGER2, PTPN4, RAB29, RORA, S1PR1, SBK1, SLAMF6, SLFN12L, SLFN5, STOM, TSEN54, XBP1, ZBTB16, ZNF600

Column: jci-135-176403-s293.pdf-24-ARPC5L
Genes (46): AHNAK, ANXA6, ARAP2, AUTS2, BCL9L, CALR, CAPN2, CCND2, CD226, CD247, CD3D, CD3E, CD3G, CD96, CFAP97, DDIT4, DYRK2, ETS1, FYN, GATA3, GIMAP6, IKZF2, IL7R, ITGB7, MAF, MEX3C, MLLT6, NCALD, NLRC3, NUCKS1, PARP15, PLEKHA1, PRKACB, RASGRP1, RNF125, SLA2, SLC38A1, SLFN13, SPOCK2, SSBP3, STAT4, STK39, TLE5, TSHZ1, USP28, YWHAQ

Column: jci-135-176403-s293.pdf-25-TRBC1
Genes (46): ADGRG5, BIN1, C19orf12, CBLB, CDC25B, CLDND1, CYB5B, FKBP11, GIMAP1, GIMAP5, GIMAP7, GTF3A, HSPA8, IL10RA, ITGB1, ITM2A, LAIR1, LAT, LBH, LCK, LIME1, LMAN1, MACF1, MT-CO1, MT-ND5, NCOR2, NDUFB2, NPC1, OSBPL3, PA2G4, PAFAH2, PDIA3, PIK3R1, PPIA, PRKCH, RAP2B, SSBP4, TES, TMEM181, TPST2, UHMK1, ZBTB38, ZBTB4, ZMYND11, ZNF22, ZNF91

Column: jci-135-176403-s293.pdf-26-NCL
Genes (49): ADH5, ARHGEF3, ARL14EP, ATP2B4, BANF1, BPNT2, BUB3, CALM1, CCDC88C, CDK6, COX6C, CYCS, DNMT1, EIF3G, ELK4, EPRS1, ERAP2, FLNA, G3BP1, HNRNPA1, HSP90AB1, HSP90B1, KLF12, MBNL3, MESD, MT-ATP8, ORMDL3, PDIA6, PNP, PTPN22, RFTN1, RPL23A, RPS19, RPS27, SCP2, SDAD1, SEC11C, SEPTIN1, SIGIRR, SNRPD2, SRSF8, SSR4, TC2N, TFDP2, TRIB2, UCP2, URI1, YARS1, ZNF831

Column: jci-135-176403-s293.pdf-27-TXK
Genes (48): ACP1, APOL6, ATXN7L3B, CCT2, CD52, CDK2AP2, CLEC2D, EID1, FBL, GLO1, GPR65, GSAP, IL18RAP, IL27RA, IMP3, KMT2A, LPIN1, MAPRE2, MT-ATP6, MT2A, NOLC1, NOP56, NR1D2, ODF2L, PARP1, PIP4K2A, PPM1K, PRDM1, PRKX, PRNP, RAN, RBBP7, RHOF, RPL3, RPL35, RPL7A, RPL7L1, RPSA, SIDT1, SSRP1, SUN2, SYNCRIP, TMED10, TOMM5, TRAF5, UBB, USP11, USP14

Column: jci-135-176403-s293.pdf-28-RPS26
Genes (49): ABCE1, APOL3, ATL3, CUTA, DSTN, EEF1A1, EIF5B, EVL, FYTTD1, HMGN3, HNRNPA3, HNRNPR, HSP90AA1, HSPA9, HSPH1, HTATSF1, ITGA4, LNPEP, LY9, MDH1, MT-CO2, MT-ND4L, MTA2, NCOA7, PEBP1, PHACTR2, PPDPF, PRKCQ, PTMA, PURA, PYURF, RAD23A, RAD50, RASSF1, RECQL, RPL17, RPL26, RPL27A, RPL6, RPS27A, RPS3, RPS4X, SLC16A7, SSB, TCOF1, TRAM1, TRIM14, UCHL5, UPF3A

Column: jci-135-176403-s293.pdf-29-STARD7
Genes (48): ABCF1, ATP5MC3, BDP1, CEBPZ, CMPK1, CNOT6L, DDX18, DDX24, DNAJC1, DNAJC21, EIF3I, ESYT1, ESYT2, EZR, GBP4, GOLGA8B, HNRNPDL, HSPE1, ILF3, KIF2A, KRR1, LPXN, MPHOSPH10, NOP58, NUS1, PANK3, PCSK7, RDH11, RFC1, RPL10, RPL10A, RPL14, RPL37A, RPLP0, RPN2, RPS15A, RPS18, RPS24, RPS7, RWDD1, SERBP1, SKAP1, SKIC3, SMARCE1, SNX5, SOD1, UBE2G2, ZMAT3

Column: jci-135-176403-s293.pdf-30-RPL15
Genes (49): ATM, ATP1B3, BTN3A2, CANX, CCSER2, CCT6A, EIF4B, GLS, HCFC1, ILF2, JADE2, KRTCAP2, LPCAT1, MDN1, MEAF6, METAP2, MLEC, MT-CYB, NME2, NOL11, NOP53, OFD1, POLE3, RPL13A, RPL21, RPL24, RPL36A, RPL5, RPS12, RPS17, RPS21, RPS29, SEC61G, SEM1, SFT2D2, SPTAN1, SRP72, SRSF7, SSBP1, STING1, TPP2, TUBB, UBE2F, UBE2Q2, UBE2V1, UBE3A, VAMP8, VPS13A, ZNF146

Column: jci-135-176403-s293.pdf-31-THUMPD1
Genes (49): ATP5F1A, BLOC1S4, CBX5, CCT4, CD84, CDC16, CHORDC1, COX7C, CPT1A, DAZAP1, DDB1, EEF1B2, FUBP1, GNG2, GNL3, GORASP2, GPR183, HNRNPAB, IL18R1, KTN1, M6PR, MDFIC, MRPL34, MT-CO3, MT-ND2, MT-ND4, NDUFA5, NDUFB8, NPM1, RASA3, RBM3, RCC2, RPL13, RPL27, RPL31, RPS14, RPS2, RPS20, SF3B3, SLC20A1, SLC25A36, SLC4A7, SP4, SRSF3, TASOR, UFC1, UFM1, WHAMM, ZBTB44

Column: jci-135-176403-s293.pdf-32-API5
Genes (49): AIMP1, ANP32E, ANXA1, APEX1, ARF6, ARL6IP1, ATP2A2, BAZ1B, CAND1, CLSTN1, COX20, CREBZF, CTBP1, DERL1, DHX36, ERAP1, FAM78A, FBXO7, FCMR, GBP5, GRSF1, GSE1, GSPT1, HINT1, ICE1, ITGAL, ITK, NOL8, NSA2, PPP3CC, RASAL3, RBBP4, RNF187, RPL12, RPL19, RPL41, RPL7, RPS23, RPS3A, RPS6, SET, SPTBN1, SYNE2, TCEA1, TCERG1, TMX3, USP9Y, VPS13C, ZBTB1

Column: jci-135-176403-s293.pdf-33-EFCAB14
Genes (47): AASDHPPT, ADCY7, ARID5B, C9orf78, CD2AP, CUL4A, CYP20A1, DKC1, EIF1AX, EIF3F, EIF4A2, IPO7, ITGA6, KRT10, LARS1, LY6E, MAN1A2, MATR3, NAA15, NDUFA12, NDUFS5, NUP210, PSMC5, RACK1, RAP1B, RAP1GDS1, RBMX, RPL29, RPS16, RPS25, RPS28, RPS4Y1, RSL1D1, SATB1, SBDS, SEPTIN6, SNRPB2, TERF1, TMC8, TOMM6, TOMM7, TRA2B, TRIM44, TTC3, UBA2, WDR43, YBX1

Column: jci-135-176403-s293.pdf-34-OAS2
Genes (49): ARL2BP, BCL11B, BTF3, CD47, CENPC, CNOT9, COPZ1, COXFA4, DDHD1, DYNLL1, EEF2, ERCC5, FAM117A, GIMAP2, HMGN1, HNRNPH1, KCNAB2, KPNA3, LPAR6, LRRC58, MGAT4A, MPRIP, MRFAP1L1, MT-ND3, MTDH, NDUFAB1, NDUFB9, PPP2R5C, RPL18, RPL18A, RPL34, RPL35A, RPL36, RPL37, RPL4, RPL8, RPL9, RPLP1, RPLP2, RPS15, RPS8, SEC31A, SESN1, SNRPE, SSR3, THAP12, TMEM106B, ZNF800, ZNF83

Column: jci-135-176403-s293.pdf-35-NDUFC2
Genes (49): AIDA, APPL1, ARL5A, ASCC3, BHLHE40, C11orf58, CAST, CCT8, CD48, DBI, DIP2A, DNTTIP2, DYNC1I2, EIF5A, EMB, HELZ, HIPK2, HMGN4, HUWE1, KARS1, KAT6B, LRPPRC, NAP1L4, NFATC2IP, NPAT, OTUD4, PNRC2, PPIB, PSMA5, PSMB2, RNF115, RNPS1, RPL22, RPL32, RPS5, SACM1L, SH3BP5, SMC5, SNRPG, SRSF2, SUMO3, SUPT16H, TECR, TNFAIP3, TNIK, TOP2B, TRAF3IP3, WBP11, ZNF101

Column: jci-135-176403-s293.pdf-36-TMEM50B
Genes (46): ABRACL, AKAP11, AKT3, ARIH2, CA5B, CBX6, CNDP2, COMMD6, CRBN, DENND4C, EIF2A, EIF2AK1, EIF3A, ELK3, FEM1B, GOPC, GSTP1, HNRNPA2B1, HNRNPF, LARP1, MGA, NASP, NONO, NUTF2, POLR3GL, PTPRA, RPA2, RPF1, RPL23, RPL28, RPL38, RPS11, SERPINB9, SPATA13, SPCS2, SUGP2, SYNE1, THOC2, TRIM52, TTC39C, UBP1, UQCRH, USP47, VPS36, ZNF276, ZRANB2

Column: jci-135-176403-s293.pdf-37-DYNC1H1
Genes (49): AEBP2, ATP5MC2, ATP5PB, BRD7, BZW1, CHD6, CHD9, COX5A, DNAJC8, DUT, DYNLL2, EEF1G, EIF4G1, ETNK1, FNBP4, GANAB, HNRNPA0, LDHA, LIX1L, LSM8, NUDT21, PARK7, PPP2R5E, PRRC2B, PSMG2, PTDSS1, RPL11, RPL30, RPL39, RPS27L, S100A10, SFPQ, SHFL, SLC25A5, SLC25A6, SMDT1, SNU13, SYNRG, TARDBP, THEMIS, TMED9, TMEM245, TMEM9B, TMPO, TUFM, U2SURP, UBE2N, UTRN, VPS26B

Column: jci-135-176403-s293.pdf-38-SEPTIN9
Genes (47): AAK1, ATP1A1, BTBD1, BTN3A1, C21orf91, CAMK2D, CLINT1, CYFIP2, DCAF5, DCAF7, DOCK10, EMC4, FAM107B, GLUD1, H4C3, HNRNPM, IL2RG, KIAA1143, LRRC8C, MAGT1, MAP4, MED1, MT-ND6, NBEAL1, NUCB2, P4HB, PCNX4, PHF14, POLR2G, PRP4K, PSMA6, PSME2, RBM17, RPL36AL, RSL24D1, SAMHD1, SPCS3, SREBF2, SRSF11, ST6GAL1, SUCLG2, SURF4, TMSB10, TOMM20, WWP1, ZBTB35, ZC3H15

Column: jci-135-176403-s293.pdf-39-CCAR1
Genes (48): ANAPC5, ARHGDIA, ATXN10, ATXN2L, CACYBP, CAPNS1, CASP8AP2, CEP57, DARS1, DAXX, DDX27, DHX15, DHX9, EDF1, EIF3M, EIF4A1, G3BP2, GALNT10, LRBA, MRPS6, NACA, NOL7, ORMDL1, P2RY8, PHB2, PPM1G, PRMT2, PTBP1, PTPN11, PTPN2, RO60, RPS13, SEPTIN7, SMC3, SNRPB, SP140L, SRP9, ST13, STK26, STYX, TENT4B, TIA1, TMCO1, TMED4, TMX1, TNRC6C, UQCRB, XPO1

Column: jci-135-176403-s293.pdf-40-TIAL1
Genes (47): ACLY, ATP5F1B, ATP5F1C, ATP8A1, CD164, CERK, CIAO1, COX7A2L, CTR9, CUL5, DDX21, DDX50, EIF3E, ERH, EXOC5, FRG1, GOLGA4, KLF13, LUC7L2, MAZ, NDUFB4, NUMA1, PCM1, PCNP, PDS5A, POLR2B, POM121, PTPN18, SAR1A, SMARCA5, SNRNP200, SNX17, SRSF10, SRSF6, TCP1, TMC6, TMEM258, TPT1, TRPM7, TTC14, UBTF, USP16, USP24, XRCC6, ZKSCAN1, ZNF451, ZNF644

Column: jci-135-176403-s293.pdf-41-OST4
Genes (47): AK2, ANKIB1, AP2B1, ATP5IF1, ATP5PO, BST2, CGGBP1, CHD3, CHMP4A, CSNK2A1, DDX23, DENND1C, DIAPH1, DIS3, EIF3H, EIF3J, EIF3K, ENO1, FNTA, FXYD5, GAB3, GRAP2, HNRNPL, MRPL20, MT-ND1, NHERF1, OGT, ORAI1, PHACTR4, POLR1D, PRPF38A, PSMA3, PTP4A2, RBL2, REST, RSU1, SLC25A3, SMC1A, SRI, STIM2, TGFBR1, TMED5, TMEM230, TRIM4, TRIP11, USP1, ZBTB7A

Column: jci-135-176403-s293.pdf-42-GALC
Genes (49): ABLIM1, ADSS2, AGGF1, ANP32B, ANXA2, ARL6IP5, ATP5ME, ATP5MK, BACC1, BRD1, BRD2, CCDC91, COPB1, DDX5, DMTF1, EEF1D, EIF3D, FAM133B, GLCCI1, GLTP, HDAC1, HNRNPD, HP1BP3, HSPA5, HSPD1, INPP4A, IRF2BP2, IRF3, KHSRP, MALT1, OCIAD1, PPA2, PTGES3, RANBP2, RBM8A, RBX1, RIF1, RNF213, SF3A2, SND1, SS18L2, TCF7, TMEM248, TUT4, UQCRQ, VDAC3, VHL, ZNF655, ZNF770

Column: jci-135-176403-s293.pdf-43-EIF2S2
Genes (49): ACO2, AKAP9, ATP5MG, BAG5, BCL2, BLOC1S6, CBFB, CHCHD2, CRTC3, DEK, DGKZ, DIDO1, ECPAS, EFR3A, EMP3, ERN1, ERP29, GIMAP8, GPI, H2AZ2, LDHB, LUC7L3, MAPK1IP1L, MSI2, MTF2, NDUFC1, NLRC5, PABPC4, PDCD4, PNN, PPHLN1, RETREG3, RSBN1, SETD3, SF3A3, SMARCC2, SREK1, SRRM1, SSR2, TAF15, TAF3, TBCA, TERF2IP, TMED2, TNRC6A, UBE2L3, UBE2Z, ZBTB11, ZC3H13

Column: jci-135-176403-s293.pdf-44-ZFP36L2
Genes (47): ACTG1, ADD3, ANAPC16, AP1G2, APMAP, BBX, CCDC82, CCNT1, CDC37, COX4I1, DDX46, DENR, DNAJB14, FAM111A, FYRD1, GPATCH8, GSTK1, HECTD1, MAT2B, MYL12A, NAP1L1, NARS1, PABPN1, PBRM1, PCED1B, PFN1, PIM1, PSMD7, QRICH1, RBBP6, RHOH, SEC61B, SEC63, SEPTIN2, SMC4, SMG1, SPCS1, SRP19, SRSF1, TFAM, TM9SF3, TMEM87A, TOB1, USO1, USP7, ZDHHC20, ZNF207

Column: jci-135-176403-s293.pdf-45-PRPF38B
Genes (48): ALKBH5, ARGLU1, ARHGEF1, ARPP19, ATP5PF, BRWD1, CIRBP, CNOT2, CNOT7, CS, DDX39B, FAM168B, FAM204A, FAM53B, GIMAP4, HNRNPUL2, HSPA4, KAT7, KHDRBS1, KPNA6, MYCBP2, NCKAP1L, NFATC3, NPIPB5, PCMTD2, PHC3, PPP3CB, PRPF8, PTGER4, PTPN1, SKP1, SON, SRPRA, SRSF5, SUB1, SUMO2, SZRD1, TCF12, TESPA1, TRAPPC10, TRMT112, TSPAN14, UBA52, UQCR10, VIRMA, XAF1, ZFR, ZNF721

Column: jci-135-176403-s293.pdf-46-VOPP1
Genes (48): ATP5MF, ATP5PD, BRD10, CCNL2, CD300A, CMTM3, CNTRL, CPNE3, CWC15, DDX42, DR1, EIF4H, FAM217B, FAU, FGFR1OP2, FXR1, GLG1, HADHA, HMGB1, HNRNPUL1, KAT2B, KDM4C, KLHL28, LEMD3, LGALS8, MYSM1, NKTR, PABPC1, PIK3IP1, POM121C, PRKAA1, PSMA7, RAB22A, RBM27, SECISBP2L, SLC38A2, SMARCA2, SOS1, SSR1, STK17A, STT3B, SYTL3, TBC1D10C, TNKS2, UBE2I, VPS26A, WDR82, YWHAZ

Column: jci-135-176403-s293.pdf-47-RNF19A
Genes (49): ACAP1, ADD1, ADIPOR2, BIRC6, BPTF, CDV3, CEP350, CFL1, CNOT1, CNOT4, CTSC, DDX3Y, DDX6, DENND6A, DRAP1, GCC2, IKZF1, JAZF1, MAPKAP1, MED4, NOL4L, PFDN5, PHF11, PITPNB, PITPNC1, PKN1, PLCB1, PPP4R3B, PRKAR2A, PSIP1, PSMB1, PUM1, PURB, RBM26, RPRD2, SASH3, SCAMP2, SCML4, SERF2, SLAIN2, SNX14, SP140, SRP14, SRSF9, STK38, TRIM22, TRRAP, U2AF2, YME1L1

Column: jci-135-176403-s293.pdf-48-B4GALT1
Genes (49): ADA2, AKNA, AMBRA1, ATF7IP, ATRX, BCLAF1, CBX3, CD44, COX7A2, CPNE1, DENND4A, EIF4EBP2, EIF5, EWSR1, FNBP1, FRYL, GALNT1, HDGF, HERPUD2, HLA-F, HNRNPU, ILRUN, LSM14A, MBNL1, MTIF3, NUB1, OXNAD1, PCGF5, PRRC2C, PSME4, RAB6A, RABEP1, RASA2, RBM25, RRAGA, SAP18, SBNO1, SLTM, SMARCC1, ST3GAL1, TAF1, TAF1D, TNFAIP8, TRIR, UBE2Q1, VAMP2, YLPM1, ZC3HAV1, ZFP91
